Paper: PMC5493901
Gene lists read by software from the paper's tables and supplementary files (Rummagene). Names were converted to human gene symbols, whatever the organism studied; row order is not kept.

Column: rsos161004supp2.xlsx-emPAI-Royal_Society_Open_Science; rsos161004supp2.xlsx-normalized_emPAI-Sapplementary_dataset_2_Normalized_emPAI_value_of_detected_proteins
Caption: Supplementary dataset
Genes (654): ABHD8, ABL1, ABL2, ACAN, ACTA1, ACTB, ACTG1, ACTN1, ACTN3, ADAM23, ADAMTS5, ADAMTS7, ADGRA2, AEBP1, AGBL3, AGO3, AHNAK, AHSG, AJM1, ALB, ALDH1L1, ALDOC, ANKRD27, ANO5, ANO6, ANPEP, AOC2, APBA2, APCS, APEX2, APLP1, APOA1, APOA2, APOA4, APOC1, APOE, APP, ARHGAP23, ARHGAP33, ARHGDIA, ARHGEF17, ARHGEF19, ARID3C, ARMCX4, ARRB1, ARSI, ASH1L, ASIC3, ASIC4, ASPG, ASPN, ATL2, ATP5F1A, ATP5F1B, ATXN2, AUH, AZGP1, AZU1, B2M, BAHCC1, BASP1, BAZ2A, BCKDHA, BCL9, BEST2, BGLAP, BGN, BMP8A, BRD1, BSN, C1QA, C1QB, C1QC, C1QL4, C1QTNF5, C1QTNF9, C3, C4A, C5, C8B, C8G, C9, CA3, CA5A, CACUL1, CALM2, CAMSAP3, CAPN15, CARD14, CAST, CBLL1, CBX2, CC2D1A, CCDC102B, CCDC150, CCDC71, CCDC73, CCDC88B, CD1A, CD36, CDC42BPB, CDC42BPG, CDH17, CDH23, CDHR1, CDV3, CENPW, CEP350, CEP43, CFDP1, CFHR1, CFTR, CHAD, CHAF1A, CHD8, CHGA, CHODL, CHST13, CHSY3, CHTF18, CIMAP1A, CKAP2L, CLEC11A, CLEC3B, CLU, CNOT2, CNTRL, COL10A1, COL11A2, COL12A1, COL15A1, COL16A1, COL17A1, COL18A1, COL1A1, COL1A2, COL22A1, COL23A1, COL24A1, COL25A1, COL27A1, COL28A1, COL2A1, COL3A1, COL4A3, COL4A4, COL4A5, COL5A1, COL5A2, COL6A1, COL6A2, COL6A3, COL7A1, COL8A2, COL9A1, COL9A2, COMMD2, COMT, CPZ, CRABP2, CRACDL, CROCC, CSF1, CSTF2T, CTHRC1, CTSG, CYB5B, CYB5R4, CYGB, CYP11B2, DAPL1, DBNDD2, DBT, DCAF12L2, DCN, DCP1B, DDHD2, DDI1, DDR2, DDX41, DEF6, DEFA3, DENND1C, DMP1, DNAJC16, DNHD1, DOCK10, DOCK3, DPH1, DPH7, DPM1, DPT, DSCAM, DTNA, DTX1, DYNC1LI1, DYNC2H1, ECM2, ECT2, EDF1, EDN3, EEF1A1, EFCAB8, EGFLAM, EIF2AK1, EIF4A2, ELANE, EMILIN1, ENO1, ENOX1, ENPP7, EP400, EPB41L2, EPPK1, EPX, ERCC6L2, EVC, EVPL, EZR, F10, F2, F7, F9, FAM3B, FAR1, FARP1, FBLN7, FBXO40, FDXACB1, FEM1C, FER1L5, FGD1, FGL2, FMOD, FN1, FOXJ3, FSIP2, FTL, GABBR1, GAD1, GALK2, GALNT12, GAPDH, GAR1, GAS6, GBA1, GEMIN5, GFPT1, GIGYF1, GLI1, GLUD2, GNA13, GNAI2, GNAS, GOLGA8B, GOLGA8O, GPS2, GRAMD2B, GRAMD4, GRAP2, GRIK1, GRIN2D, GRIP2, GSK3B, GSN, GTSE1, GUCY2C, GXYLT2, GZMB, H1-2, H1-7, H2AJ, H2BC13, H3-3B, H4C1, HAPLN2, HCAR1, HCN4, HDDC3, HELZ2, HES4, HIF1A, HIPK2, HIVEP1, HJV, HMGN1, HNRNPC, HOMER3, HOXD9, HRG, HSP90AB1, HSP90B1, HSPA5, HSPA8, HSPE1, HSPG2, HTRA1, HYPK, IBSP, IFIT1B, IFT54, IGF2, IGF2R, IGFALS, IGFBP5, IGSF8, IL17RE, INTS12, IQSEC3, IRF2BP1, IRF3, IRS1, ITGA3, ITGAX, ITGBL1, ITIH2, ITIH4, JAK1, JAKMIP3, JRKL, KANK3, KCNH8, KCNK2, KCNN1, KCNQ2, KCTD1, KIAA1586, KIAA1614, KIF20B, KIF4A, KIF7, KIZ, KLHDC3, KLHL29, KLK13, KMT2D, KNG1, KRT1, KRT17, KRT18, KRT8, KSR1, LARP4, LATS1, LATS2, LCA5, LETMD1, LHX9, LIAT1, LILRB5, LMAN1L, LMF1, LMNA, LMOD1, LMTK1, LMTK3, LOX, LRP1B, LRRC37A3, LSMEM1, LSR, LTBP3, LUM, LYL1, LYZ, MAGI2, MAGIX, MAP1S, MAP3K10, MAP3K11, MAP3K9, MAP4, MAP4K1, MAP6, MAP7D2, MARVELD3, MAST4, MBL2, MBOAT4, MDC1, MECP2, MEIS3, METRNL, MFAP2, MFGE8, MGAM, MGP, MGST3, MIA2, MIA3, MINK1, MLXIPL, MMP2, MOGS, MON1A, MORN1, MPHOSPH10, MPO, MRPS21, MTOR, MTUS2, MUC20, MUC7, MYBPHL, MYH2, MYH7, MYH9, MYO1B, MYO1D, MYO7A, MYOF, NAV2, NAV3, NBEA, NEBL, NECTIN1, NEIL1, NEK1, NEURL4, NFATC3, NFU1, NGRN, NHERF1, NHS, NKPD1, NOM1, NOS2, NPC1, NPM1, NPNT, NRIP1, NRK, NUTM2F, NYAP1, OAS1, OGN, OLFML3, OMD, OPA1, OS9, OTUD7A, P3H4, P4HB, PABPN1L, PACS1, PAK6, PCBP4, PCDHGA4, PCM1, PCOLCE, PCSK9, PDE10A, PDGFRL, PDIA2, PDIA4, PEAR1, PGBD1, PGBD4, PGM3, PHKA2, PHOSPHO1, PIGA, PIGH, PIP5K1A, PKHD1L1, PKM, PKP2, PLA2G6, PLEKHA4, PLEKHG3, PLOD1, PLXNA2, PODN, POLR3B, POLR3E, POSTN, PPIB, PPP1R13L, PPP1R36, PPP3R2, PRAM1, PRB1, PRCP, PRELP, PRG2, PRG3, PROC, PROS1, PROZ, PRSS35, PRSS8, PRTN3, PSTPIP2, PTCH2, PTGFRN, PTGR2, PTMA, PTPRM, PTPRO, PVALB, RAB34, RAP1B, RAP1GAP2, RBBP8NL, RBM46, RBM48, RBMX, RENBP, RFX6, RGL4, RNF222, RNF25, RNGTT, RPA1, RPS7, RTN3, RYR1, RYR2, S100A12, S100A4, S100A8, S100A9, SACK1E, SAFB2, SAMD11, SCARA5, SCEL, SCMH1, SCN4B, SELENOK, SELENON, SERPINA1, SERPINA10, SERPINA5, SERPINC1, SERPIND1, SERPINF1, SERPINH1, SGF29, SGSM2, SH3D19, SIGLEC1, SKOR1, SLC12A4, SLC26A11, SLC36A4, SLC3A2, SLC8A1, SMARCA4, SNIP1, SNX29, SOD3, SPAG17, SPANXN2, SPATA21, SPATA25, SPATA7, SPHK1, SPP2, SPTAN1, SRPX, SRPX2, SSB, ST13, STAG3, STAU2, STK32A, STK32C, SUCO, SYMPK, SYT17, TANC2, TARS1, TCFL5, TCTN3, TEDC2, TESK2, TGFB1I1, THAP3, THBS1, TLL2, TLN2, TMEM14B, TMSB10, TNFRSF11A, TNK2, TNRC18, TNS1, TNS2, TNXB, TOP3A, TP53BP2, TPI1, TPM4, TPR, TRAF6, TRANK1, TRAPPC5, TRIM41, TRIM7, TRIP11, TROAP, TRPC4, TRPM5, TRPV1, TSLIG3C, TTC7B, TTN, TTR, TUBA8, TUBB, TUFM, UACA, UBAP1L, UBXN2B, UGGT1, UNC5B, VANGL1, VARS1, VASH2, VIT, VPS50, VTN, WAS, WDR76, WIPF3, WNK1, WNK3, WTAP, XBP1, XPO4, XRCC3, XRCC6, XRRA1, YES1, YWHAG, ZC3H14, ZFHX4, ZFR, ZFYVE21, ZNF333, ZNF341, ZNF469, ZNF517, ZNF580, ZNF613, ZNF621, ZNF750, ZNF772, ZNF805, ZSCAN5B, ZSWIM5, ZSWIM9, ZWINT

Column: rsos161004.nxml--gene_name
Caption: There were proteins with normalized emPAI scores showing a significantly negative correlation with age (**table 2**)  Correlation between normalized emPAI scores and age. p-Value after Bonferroni’s correction is marked with an asteriskSERPINF1ALBAHSGKNG1IGFBP5
Genes (5): AHSG, ALB, IGFBP5, KNG1, SERPINF1
